Paper: PMC12124085
Gene lists read by software from the paper's tables and supplementary files (Rummagene). Names were converted to human gene symbols, whatever the organism studied; row order is not kept.

Column: 12987_2025_650_MOESM2_ESM.xlsx-S12-Table_S12_Expression_levels_of_BMV-enrichment_proteins_with_variable_expression_in_vivo_and_in_vitro
Genes (449): AATF, ABCA9, ABCB1, ABCB11, ABCC9, ABCG2, ACTA1, ACTR6, ACVRL1, ADGRF5, AFAP1L1, AFAP1L2, AGRN, AKAP8, ANXA2, AOC3, AQR, ARAP3, ARHGAP27, ARHGAP42, ARHGEF15, ASPN, ATP10A, ATP13A3, ATP2A3, B4GALT1, BAZ1B, BCAM, BCL7C, BGN, BRD1, BRD4, BRIX1, C1GALT1, CALHM5, CANT1, CASQ2, CAV2, CAVIN1, CAVIN2, CBLL1, CBX7, CCDC134, CCDC86, CCNL1, CD34, CD40, CDH5, CDYL, CEACAM1, CEP135, CEP68, CLDN5, CLEC14A, CNEP1R1, COL12A1, COL14A1, COL15A1, COL18A1, COL26A1, COL4A1, COL4A2, COL4A3, COL4A4, COL6A1, COL6A2, COLGALT1, COX4I2, COXFA4L2, CPT1A, CRACR2B, CRTAP, CSGALNACT2, CTDSPL2, CTR9, CUX1, CYB561A3, CYBB, DACH1, DAG1, DCAF13, DCN, DDX18, DDX21, DDX27, DDX41, DDX52, DDX54, DEGS2, DKC1, DLC1, DMD, DNAJC1, DNTTIP2, DOCK6, DTNB, DUSP11, DYSF, ECM2, EDNRA, EED, EGFL7, EHMT1, EHMT2, EMSY, ENPEP, ENTPD1, EP400, EPC2, EPHX1, ERG, ERGIC2, ESAM, ESYT2, EVA1C, F11R, FBLIM1, FBLN5, FBN1, FBN2, FCF1, FGD5, FGF2, FGL2, FHL5, FHOD1, FKBP10, FKBP11, FKBP7, FLNB, FLT1, FNBP4, FNDC3B, GALNT18, GALNT4, GGT1, GGT5, GIMAP1, GIMAP5, GINM1, GLMP, GLT8D1, GNG11, GNL2, GNL3, GPRC5C, GPX8, GTF2H1, GTF3C4, HDAC1, HIC1, HIGD1B, HLA-F, HMCN1, HSD17B11, HSPA12B, HSPB1, HSPG2, ICAM2, IFIT1, IKBIP, IMP3, IMP4, ING3, INIP, INO80, INPP5K, INTS1, INTS10, INTS14, INTS2, INTS4, INTS5, INTS6, INTS7, INTS8, ISY1, ITGA1, ITGA4, ITGA5, ITGA6, ITGA7, ITGA9, ITGB1, ITGB4, ITIH5, ITM2A, JCAD, KANK3, KANSL3, KAT14, KAT7, KAT8, KIRREL1, KRI1, KRR1, KRT6C, KRTCAP2, LAMA1, LAMA2, LAMA3, LAMA4, LAMA5, LAMB1, LAMB2, LAMC1, LAMC3, LENG8, LEO1, LIMA1, LIMS2, LLPH, LSR, LTC4S, LY96, MAGT1, MAMDC2, MAOA, MBD2, MCRS1, MECP2, MED11, MED12, MED13, MED14, MED15, MED16, MED17, MED19, MED20, MED24, MED25, MED30, MED4, MED6, MED9, MEGF6, MFAP1, MFAP2, MFAP4, MFSD1, MFSD2A, MICU2, MOV10, MPHOSPH10, MPHOSPH6, MRC1, MRGPRF, MTA2, MYCT1, MYH11, MYH9, MYL6, MYL9, MYO1B, MYO3B, NAT10, NEMP1, NFRKB, NID1, NID2, NKAP, NOC3L, NOL10, NOL7, NONO, NOTCH3, NPNT, NPR1, NSA2, NSMCE3, NUP50, OGFOD3, ORC2, OSTC, P2RY14, P3H1, PAF1, PAPLN, PARP2, PATZ1, PDCD11, PDCD7, PDE5A, PECAM1, PHRF1, PKD2, PLCE1, PLOD1, PLOD3, PLP2, PNN, PODXL, POFUT1, POLD1, POLD2, POLR1B, POLR1G, POLR2D, POLR2G, PPARD, PPIC, PRELP, PROM1, PRPF40A, PRPF8, PTBP1, PTGES, PTGIS, PWP2, RAMP2, RAPGEF3, RASIP1, RBL2, RBM7, RBMS2, RBMX2, RBPJ, RCE1, RECK, RFC2, RFC3, RFC4, RGCC, RHBDF2, RHOJ, RNF2, RNPC3, RNPS1, ROBO4, RRAS, RRP15, RRP9, RSL24D1, S100A11, S1PR3, SAP130, SBSPON, SCARB1, SCARF1, SEC61A1, SELENOP, SENP2, SERPINC1, SERPINH1, SF3A2, SF3B4, SGCB, SGCD, SGF29, SLC15A4, SLC16A4, SLC19A3, SLC1A1, SLC1A5, SLC27A3, SLC2A1, SLC2A4, SLC30A1, SLC30A10, SLC30A5, SLC38A10, SLC67A1, SLC6A12, SLC6A13, SLC9A9, SLCO2B1, SMARCA2, SMARCA5, SMARCB1, SMARCD2, SMC5, SMC6, SNIP1, SNRNP40, SNRPD1, SNTB1, SORBS3, SRSF9, SS18L1, SSR1, SSR3, SSR4, STARD8, SUMF1, SUPT7L, SUZ12, SYF2, SYNM, SYPL1, TAF10, TAF12, TAF5L, TAP1, TAP2, TASOR, TBXA2R, TEK, TGFB1I1, TGFBI, TGM2, THBS1, THOC1, THOC2, THOC5, THOC6, THSD1, TIE1, TINAGL1, TLR3, TM6SF1, TMCC3, TMPO, TMTC3, TMTC4, TNS2, TOP1, TOR1AIP1, TPCN1, TPM2, TPR, TRAM1, TRAM2, TRIP10, TSPAN14, TSPYL1, TUB, UACA, UBN1, USHBP1, USP18, UTP11, UTP4, UXS1, VAMP8, VCL, VIM, VPS72, VRK2, VSIR, VWA1, WDR46, WIZ, WTAP, WTIP, XAB2, ZCCHC8, ZFP91, ZGPAT
